Paper: PMC10104878 (part 9 of 99)
Source: Rummagene, which extracts columns of genes from supplementary tables. Genes are given as human symbols even where the study used another organism, and not in the table's order.

Column: 41419_2023_5788_MOESM3_ESM.txt--Unnamed_33
Caption: on five independent GBM expression datasets for all the human TFs [33] (Supplementary Table **S2**)  Supplementary Table S2
Genes (1066): ALDH3B2 TYR CMAS PRMT7 PXK FNDC3A MED24 YTHDC1 IL2RG MS4A3 IDUA CIMAP3 JCAD CSNK2A2 LRRC8E RTEL1 KDM8 B3GALNT2 GLI1 ANXA2R HNRNPH1 FGF4 IL10RA RNF17 XRN2 PTK2 MRPS31 NME3 ZNF354B UGDH PLEKHG3 CLDN5 KMT2A CRMP1 TNXB GINS4 AKAP8L HDAC2 ALDH1A2 ACAP1 GPATCH2L KLK8 NF1 AFTPH NCKAP1 RIGI GNL3L TNFAIP3 HIVEP2 ROR1 TIGD7 IRF4 GHRH RAB3B AFDN SULF1 IGSF8 ZNF347 HOXA13 PATZ1 GARRE1 MAGI1 WLS AKIRIN2 SESTD1 MZF1 PARG ZNF202 GSC2 MIDEAS MCAM ZNF177 JAKMIP2 EXTL2 COL1A2 BCL3 IL23R GABRG3 PMEL S100A10 EPHB4 ZNF280B RRP15 PAIP2B OOEP FADD DCAF10 MBIP PPP5C SPTA1 KRT86 PROM2 MRPS35 ZNF638 QTRT2 HYOU1 TRIM33 ITGA5 EHD1 ZNF823 FKRP AGTPBP1 JADE3 FBXL12 MED17 COA1 ATRX ZNF300 BTNL9 ATOSB FGFBP2 GPR65 NR2C2 PHC1 CCNL2 RRN3 PPIP5K1 MLC1 KRT8 TRIM50 ZFP69 DOCK2 DLX6 MTF2 CHD1L DDB2 ANK1 LPA VPS37A MARK3 SUPT7L KIDINS220 SF3B6 ZNF235 ZNF530 PTGR3 SMOC2 MTMR12 HCFC1R1 CHST2 NPAS3 NXPE4 TSC22D4 ELK4 ARAP1 MTCL2 CCDC85B NUSAP1 IFI44L RAB11B ATP6V0D2 H2AX TUBAL3 DGKQ HIC2 SPMIP5 KLHL22 NOX4 EIF4EBP2 EID2B SLC16A5 PQBP1 PHLDA2 FBXO9 DNAJC25 SEMA3D ETS2 CCDC124 LETM1 RFTN2 ZNF875 ZDHHC23 RPRM LMO3 SCAND3 PVRIG RSU1 ATP8B3 AP1S1 KCNJ15 FSTL3 ST7 GAS1 QSER1 EZH1 IZUMO4 HOXC8 CEP68 UBLCP1 CREBRF BET1 HECTD3 KIAA0408 CLCNKB MDFI TRAPPC8 NUDT9 QPRT RFNG ZNF423 PBOV1 KIAA0319L GRIA3 MAP3K9 CAPN10 PODXL2 HDHD5 LRRC39 DHX15 NCOA2 TAF4 TSC22D1 LSM8 ZNF136 TECPR2 BANP ZNF317 DIP2C DLX1 BLM MRGPRX2 SHC2 C5AR1 HS3ST3B1 PDE4A TAPBP BTNL3 UBXN7 MFSD1 COP1 DNASE1 TRIM56 CDC5L ZNF440 SPEF2 LAMB4 KCNK15 PCM1 ARFIP1 FOXD3 ADAM15 UBR2 ZNF135 BPTF SERPINB5 WDR82 DZANK1 WIZ EMX1 FER CEP41 ACSM1 SLC35F6 GALNT15 ZBTB35 TBCE PARP12 TRIM17 NFIL3 KCNH8 TTLL12 MUC15 MX2 HFE GPR15LG FGFR4 VEZT IBA57 GADD45G LTBP3 DRD4 DUSP12 RBM28 ITPKC VSNL1 MTPN ACTRT3 DMWD CYP51A1 ART1 EN2 MBD3 USP5 DCLK2 ATP5F1D ZNF665 MAPT PALB2 DNMT3B EMSY AP1M2 JAML EMD JMJD1C FOXA2 C19orf47 HCN2 GABRG1 ANP32E ZNF564 SYDE1 ASH1L HIRA DCTN2 SUGP2 MAMLD1 MYPN ZNF281 EPO NPAS4 TP53RK HNRNPR RTP4 GNS CTSF ESR1 CHAT NINJ2 KLK11 CA4 NRROS PIP5K1A LAMA3 TIGD4 TRPM4 BMPR1A APBA3 PTGFRN ABCC3 MYD88 ASGR2 EGR1 PLA2G3 ZNF573 CDKN3 NAA16 ERI3 RASSF9 ABCA6 CARD18 CBLL1 EVX1 COMTD1 ARL16 CEACAM1 CLDN10 LRRC1 NDUFS1 OR2F1 MYOD1 ZNF776 EXOC5 ZNF20 ADHFE1 SLC19A2 LARGE2 IFNA8 CTDSP1 YLPM1 PCNX2 DMPK HOXB3 STAM GFRA4 GRM4 AGAP1 ID1 SLC22A8 ZFHX2 MSMB CYFIP1 TKTL1 KCTD11 PHIP DHRS9 REXO1 MMP20 HELQ PDHA2 KAT6B FBXL8 WDSUB1 BLK RAD51 CYP7A1 ETV4 ATP6V0A1 ZNF547 PRAP1 CEP162 SREK1 MYCBP SI CALD1 TRAT1 FAM9B MPZ PAQR3 CDX4 NCOA1 PARL SGO2 PDE9A FGB CLIC5 HEXIM2 ZNF304 BRD1 MIF4GD RHAG PHTF1 TCERG1 DNAJB2 LILRB2 CUL2 LCLAT1 FOXG1 SP2 LY86 PHACTR4 SPRR1B NFYB LYL1 CIMIP4 NRGN ZNF333 GOSR1 APOBEC2 CELF3 GTF2IRD1 FUZ TBX10 DDX51 CIAO3 ATP1B4 GATAD2A SOX2 BCL7A GPLD1 NFIB ARID1A ANKRD12 ZNF611 FAAP24 RNF11 OR2H2 GDAP1 CHRNA4 UBQLN4 CEBPZ LARS1 AP1AR TENM4 ZNF470 CDK5RAP1 TNS4 CASP1 MPHOSPH8 C19orf25 NXPH1 HDAC5 ELOA CSMD3 FARSB PCSK1 SPI1 GSPT1 C1orf35 NFE2L3 MAP4K3 KIAA0232 BCS1L DUS1L ACTA2 SKIC3 RALBP1 KCNK5 VIM SRRT MYO16 FMOD GFI1 NOTCH1 USP31 RALGPS2 NBR1 ZNF442 PRCP CACNA1A ZNF711 DNMT3L ZNF691 TMEM97 ZC4H2 PTPN6 DDX46 FSCN3 FBXL17 ZNF25 DYRK1B ITLN1 DACT1 GSDMB STXBP1 HOXB1 UPF1 UBASH3A MYC TMPRSS6 CYTH2 NGB CYSLTR1 ZNF302 SLC33A1 ACVR2A AAAS MID1 SWAP70 CD24 OTUD5 STX10 ACVR2B RGS19 ZNF507 CCDC97 PPIL6 AKT1 DEFA5 AP2A1 IKZF4 KIF18A SDR42E1 HOXB2 ADGRG1 ACSL3 KLK3 CSF1R REEP3 ADH7 PM20D2 PEX1 NRXN3 CACNA1E CDC42EP3 RBPMS CARD10 TSKS ELAVL1 KLHL11 DRAM1 PTPN18 PLEKHH3 MYH2 ARMCX4 IQSEC1 GFRA3 ANXA5 RHOF IGFALS PTTG1 PCF11 CLCN1 CTIF PNISR EMP3 ZNF675 NFIA ZBTB6 ZNF10 TRAPPC9 CLIC1 GPS1 ST3GAL2 RAB13 GP2 ZNF358 PTPRC THOC7 CAPRIN1 KYNU DHPS TMUB2 NECTIN2 CEP95 NAT14 GLP1R SRRM4 NT5DC3 CYBC1 PDE2A RNASEL SLC6A8 ZNF587 BHLHA15 HOXC9 WDR19 FIP1L1 PFN2 RNF130 KRT24 ZNF473 DPF1 JARID2 PLCG1 ANGPTL1 SRSF1 ADAMTS6 ZNHIT6 IGSF5 CLDN3 NHLH1 PARP6 SNX33 NDST4 ZNF274 CUL3 DAB1 ETF1 EPHA1 SIGMAR1 F11 TUB RBMS1 IGF2BP3 LRRC37A2 SLC24A3 MYB PLCD1 IFI35 CBX1 TRIM32 HOXC10 NR2E1 NUP107 SUPT6H CDYL VCPIP1 ALDOB ADM ZNF695 ZFP62 ESRP2 HMG20B AMN ZNF585A LGALS13 SNRPA TESMIN RCC1 WDR83 ZZEF1 MTA1 DHTKD1 FOXF1 CA10 PLAC1 C2CD4B CAMSAP1 BCAS3 SPCS2 TSPYL4 PLEKHA1 SH3YL1 SERPING1 ATP7A CBLC ADAM19 PRSS33 ARSJ HOXD8 TUBE1 ZNF239 SENP6 MUC12 CHST11 BIN1 CTSV FRA10AC1 GPR52 TPSD1 YIF1A PRR3 KDR ZNF211 FRMD4A CLVS2 KLK13 ARL15 MPIG6B TEDC2 CALCA ABCC10 DNAJC8 ZNF195 ENG DMD RCN3 PDPN RIF1 ELANE SLCO4C1 ENAH COL11A2 LIPN KAT6A RAMP2 ESAM PNPLA6 THOC2 UPP1 ABHD5 TRIM24 TTC22 KHDC4 PCMTD2 CEP85L ATP13A4 KLF9 HTR5A SRRM2 AKAP9 LILRB1 DBT CTDSPL DPYD TTC28 SEC23A ZNF432 ZNF609 ZNF124 TNFRSF1A GPX2 SORBS1 CSK ITGA9 CLIC3 FAM163A MMP11 ASCL2 SRSF7 C18orf54 HS6ST1 ZNF140 KDM1A RFC3 REST MPST DNAH14 RORA ATR GP6 RFXANK LCN12 PYCARD OSR2 TMEM44 RBAK NXPE1 USH1G KLK4 METTL16 BBX SMAD4 PAM ZNF134 PSMB10 NAP1L3 CD79A ZNF84 AURKB GALR3 ORC2 HECA GABRA4 ZDHHC17 UQCR11 SLC18A2 TGOLN2 MARK1 PPP1R14D USP6 CTAG2 MGRN1 FAM43B TSBP1 DOHH PPM1D MYH4 FGF14 BLCAP CYP2C9 HNRNPUL1 HOXD11 SBK1 PRR15L H2AZ2 BOD1L1 ACLY NFIX ARPC2 ZNF250 SCN8A RERE ATP10D NCOA6 TRIM69 SACK1H DHX30 NAGA ADAM28 HCAR2 GPA33 CEBPB MPP1 SLC16A2 TTC4 ERMN DCN PROZ PCYOX1L CHIA MAP2 AMTN NFE2L1 ZSCAN26 ARPC5 WDHD1 LHB SUZ12 ZNF652 MCUB TRPM1 CEP72 TNPO1 SEC31B TMEM8B U2AF2 ZNF772 DIO1 RNF5 HOXA3 BCL2L14 ZNF571 ZNF254 GPSM3 AADAT CDCA8 SCN3A PLXDC2 F2R FARP1 RAB11FIP5 MANEAL CPLX3 MBOAT2 ZSCAN9 OSBPL3 PBX1 CCDC80 SOX11 SLC6A15 ZNF439 GGTLC1 PAK3 RIMS4 NPFFR2 GASK1A TREM2 HES7 NOTCH2 TMT1B CHRNA2 MED13L SMAD1 LRIF1 RSRC1 FGD2 CD9 UBA52 ZNF529 MTSS1 CDH18 UBC ADGRF3 DKKL1 SOX9 ATP9B ZFR PIGR KIR3DL1 ITGA2B LYZL4 KHSRP ZNF606 CASC3 OXSR1 CD200R1 ATP1A4 MAGEC1 TRIM51 RUNX1 DEPDC1B RTL10 TRAFD1 METTL25B TOP2A SLC7A1 LMAN1L ARID4A FAM222B DACT2 SLC24A5 MED16 MRC2 LRRC2 EVI2A IL4 SOX3 HERC1 LIF NRBF2 CLPTM1L PRDX2 PORCN ZNF407 CTSS MED12 DENND4C ZC3H11A KDM3B LYLDT1 VRTN ADAMTS1 COQ5 THAP7 NDUFB9 PRP4K PJA1 ZBTB18 GOPC KAT5 PPP1R13B GLIS3 SH3BP4 NPPB TOX3 IFITM5 FBXO21 TCF12 APOB MAST1 CHRM4 ZNF92 HNF4A NPHS1 ZNF141 NLRP5 BMPR1B AMBN FOXH1 EFS ZNF660 CDK20 CYP2F1 C20orf96 PIK3CB SPAST PLD3 CASKIN1 KAT7 CCNT1 AKTIP CNR2 PLAAT4 UCK2 CNPY3 RNF138 GYPB CHAD APRT ASB3 RGS6 LMAN2L DNASE1L3 KDF1 COL5A2 FAM187B CAVIN1 TMEM182 CHFR TCF3 VTA1 DPH5 EIF6 ZNF510 ARTN TBX1 NIBAN2 ZNF175 ZNF100 AIRE POLDIP3 POLR2D MCF2L CPE GSS CDCA7 CIZ1 PRRC2C HMGCR MYNN MEGF10 GRK2 ZNF468 TOX4 PML SRFBP1 ZBTB2 ADRA1B HNRNPA0 MAB21L2 ZNF627 COX6B2 ZNF683 ANKRD11 PDGFRB GRID2 QTRT1 ZNF559 LIN37 CEP112 FAM120C CDKL2 THAP12 OTUD4 BYSL THRAP3 TNFRSF4 TECTB VPS13B APOBEC3G MDN1 AGTR1 GCNT1 GGA2 RAX2 LIFR CSNK2A3 PLEKHA2 HIPK2 SEC61B EIF3E FXYD6 DPP10 GAB1 ZNF287 APOM FOXO1 CAND1 KDM4D ADCY1 FAM76B PAK4 TBL3 ACSM3 APPBP2

Column: 41419_2023_5788_MOESM3_ESM.txt--Unnamed_34
Caption: on five independent GBM expression datasets for all the human TFs [33] (Supplementary Table **S2**)  Supplementary Table S2
Genes (1064): HSPD1 DMTF1 NAA16 LUC7L3 ZNF419 CWF19L2 RNF6 ATP1B4 COL6A1 BSDC1 PIKFYVE ZC3H4 GPR173 GNAI1 IRF2BP1 WASHC2C SCOC CYP3A4 ZNF471 SPTA1 ALPP ZNF444 DENND4B ATXN2 VCPKMT LGSN TFAP2B ZNF211 CASR MAGEA4 KLK2 MED1 KLRG1 MMD2 KBTBD2 APLP2 MCM10 ZNF571 BHMT2 ZNF675 ZSCAN18 FMOD CISD1 JOSD2 PNRC1 SERPINA1 HMGCR HAND1 DLX6 NKTR E2F4 AXIN2 MAZ TUBB NR2E1 LIG4 SEC63 HOOK3 LTBP3 C22orf31 CA3 SF1 SNX29 DDA1 SUGP2 NEUROD4 RIN1 KRT33A ACACB DARS2 RLN2 RAB23 ATP6V1B1 DDX42 MEGF9 GAS1 CITED2 PNPLA2 DZIP1 SLC4A2 ZNF8 UBN1 ADGRL1 WDR19 MFSD12 GPR25 SETD6 DCAF10 CCDC190 BLNK CHI3L1 PODNL1 CSTPP1 SENP7 RBM26 TIGD1 MID1 ERCC6L PANX2 PPP3CA NONO ARHGEF1 NOL7 ELAC1 TRIM36 CHD7 TRPV1 CARD14 MCPH1 CDK5R1 MLXIP RAB33B LAMB2 CLU USH1C HHLA1 ZNF318 RBBP8NL CDK12 LMTK3 TBX2 ANKRD6 CCDC88A KRT6B PVALB GPR150 NDC80 AQP1 IL5 MTFR2 PRPF38A PUF60 SMAD1 PTPRZ1 COL6A2 ZNF333 KRT6A SPOP ZNF418 MYH7B CHGA IRF1 ZNF440 ASF1B UBXN11 ZNF248 NPAT ZFP36L2 MKRN3 ANK3 EPS15L1 KNTC1 GIPC2 LYPLAL1 OSBPL6 ZNF426 KCNQ4 MYL4 ZNF491 TRIM28 ZNF468 SLC6A7 SAPCD1 RAC2 KRT86 GNB1 TCF4 DCAF11 CACNG4 GNG4 RIPOR1 ZNF579 FGFBP1 ZNF551 MYCT1 PLA2G6 NXT1 CIMIP4 RORA ZNF609 BCL2L11 U2SURP GLI2 LHX1 BMPR1B ZNF660 CDH8 ZNF345 PDXK MAP1S BRD1 KRT6C CYLC2 CCDC8 DUSP5 HOXB2 ZNF816 B4GALNT2 PRRC1 NANOGP8 E2F3 ZNF791 FCRL2 RABAC1 ZNF107 KRT32 BOC TRMT10A KCNK15 PSIP1 CAST SH3TC1 TBXAS1 FAM47C ADRM1 KLHL23 GRN GNA15 TOGARAM1 HOMER3 NUCB1 RNF217 SARM1 DARS1 RGS1 PAFAH1B3 PADI3 RNF123 ZNF155 CLDN4 GPR143 HS3ST3A1 ITPRIP P2RX2 DHX37 DLK1 HMOX2 KIF15 LPIN1 PRKX SCAF11 AARS1 EDNRB FAM78A ARNT2 ABCD4 CHRNE P2RY2 ZNF407 TLR9 RASIP1 TRIM73 ANP32E ADRB3 TCEA1 ING1 ASPM PURG SOX10 WDR91 ZNF391 FKBP15 SLC38A2 OSM ZNF197 UST POSTN MAST1 H1-7 DRD4 FCRLB SLC17A2 NUFIP1 TNIK SORBS3 TOP1 DCUN1D5 NIPAL2 RAB25 HOXB1 OLIG1 EIF4H LY6D WARS2 BDP1 RCN3 FUT6 ASAP2 CCT7 NCKAP1L IL4R TRAPPC13 ZNF311 RAB20 HOXA13 GLDC CYP17A1 LAD1 MAGEB2 HOXC5 OSR1 RBM25 FGF21 DLGAP3 CSRP1 RABEP1 TMC8 CAMTA2 ZNF627 ZNF146 FUBP3 SEC14L3 ADGRF4 ZNF280D AEBP1 GMFG BIN2 TRPC5 ACVR2B PML SEC13 PRIMA1 GATAD2A MAT1A ARHGEF2 ZNF254 PSKH1 HRH2 ADAM7 TSPEAR ZNF678 OLAH RFX3 EI24 TBX21 LIG1 CREB1 LSM2 ZBTB44 NINJ2 LCOR CUL1 MAU2 WIZ RFPL4B TRRAP GCN1 FAM114A1 CEP135 MAP2K2 PQBP1 ZNF202 FOXO3 ANKLE1 E2F6 PNMT CSNK1G1 SLC20A2 CDC42EP3 SH2D3A DAAM1 AUNIP RNF207 PPP4R3B ZNF837 SOCS3 INPPL1 DOK6 C2CD5 SSX7 MORN4 DNMT1 CACNA1H ODR4 ANGPTL4 RPRD2 GNB2 ZNF589 EVA1B ZNF282 PSENEN CCDC33 TRIM29 LPAR5 UCMA APCDD1 PGAP1 RAVER2 AQP9 MAPK7 NBR1 BTG1 NCKAP1 KLF10 PAXIP1 LMF2 CCDC136 NFRKB AMIGO3 KCNB2 CRYBG2 PHIP DEFB118 HOXB13 MCTP2 PUS7L CCR9 CREB3L2 ZFAND5 NDUFS5 TRIM24 ESAM ARL15 PEX5 ATP2B2 H1-5 HRH1 CFAP74 FBXL6 FGD1 KRABD4 SLCO4A1 GPR135 TACC3 ALPI PIP5K1C DNAH11 SLC35B3 ZNF682 CPA4 SLC35B1 PSG11 INTS12 VBP1 S100A14 SMC4 KRI1 DUSP15 MDP1 CD300C KDM4D NOS1AP MAMLD1 PATZ1 HNF4G PROZ C20orf144 NQO1 KIF2A MTFR1L SRPK2 PPP2R5B REEP5 ANXA8L1 USPL1 RBCK1 FOXB1 CYP2A13 EPYC ADGRE3 IL1RN SH3GL1 PIAS2 IZUMO1 FASTKD5 CBX2 NEUROG1 MCTS1 GRM6 RO60 FREM1 ELF1 SIN3B PRKCI KIAA0408 ZNF20 ENG ZNF354A RPS26 TPRKB UBTF VAV2 NBPF20 NR0B2 DRD2 NDUFB7 SENP6 CACNA1I PRMT5 B3GNT3 AHSG CLSTN1 ZNF222 MYORG TSSC4 PIMREG AMH STPG4 LY6E SMG5 KIR3DL1 B3GALNT2 ZNF154 WDR6 CFDP1 HMX2 ANGPTL5 INPP5D FLRT3 AXIN1 AP3M2 DNAJA1 NRG2 BCLAF1 ANK1 ZNF239 NOG HCN4 FAM120A CDA ABI2 S100A2 FOXF2 TMPRSS6 ELANE TRIM10 METRN LIN7B CCN1 VPREB1 CCDC47 FZD5 RNF144A TBL3 C20orf204 UQCRFS1 DPF1 AIRE DPPA2 INTS5 ZNF320 FBXO17 CPA1 TANC2 C19orf18 CCDC85A LARP4B CD300LB PTPN23 APC2 CNTN6 ILF2 B3GLCT CBL DPY19L4 BHMT EXOC3L1 HSPB1 SLC19A2 MIEF1 PDAP1 GGNBP2 NPR3 ZBTB35 EMSY POR HNRNPH1 LRRC10 HOXC11 HP DKKL1 PDE7A ANKHD1 RPA2 ILF3 DIO2 FOXN4 TUBE1 LARP1B ACTL8 TP63 XPO7 RAD51D GLS2 SCML2 TNPO1 RAB3GAP2 OR10G3 MSANTD2 ALDH3B1 PRRC2C GAGE1 FOXD1 FBXW2 ARHGAP33 ACSBG1 PREP RFC2 ZNF134 HOXD9 RB1 GATA2 ANKFY1 FAF2 NES PPP1R14D CDON ERC1 INSRR RHOJ MROH8 ALX4 DCST2 PI4K2B KLF7 PSAT1 ZNF680 ESCO1 CSNK2A1 TRIM39 TNN CAMSAP1 PLK1 SPANXD FAM9B KRTAP4-2 CCNT2 NPHS1 TIA1 ZNF417 TMEM192 BCL2L2 ARHGEF26 RNF24 ISG15 PAX5 TCF7L1 LRRC8A MAGI2 GRIA3 KMT2A PTPRE ARHGEF10 HLA-B SIAH1 SOAT2 UGT2B15 CRNN MED16 ZNF273 MARF1 MAP2K5 CDV3 PHF10 PGGT1B NUDT18 F5 FBXL8 SOX8 ARSD PPP3CB HOXC9 ZNF568 RPS6KL1 FAM193A FOXD2 TPMT CCNK TGIF1 ZNF529 DHX9 KIF1B CEP57 PURA KRT15 ELAVL3 PRP4K SFSWAP EPC1 GGH DPYSL2 KIF20A MTRF1L UGT1A6 CHSY1 SLC10A3 SLITRK2 TTF1 ZNF559 ZNF227 FGF19 SMAD4 HERC3 STX10 MYL1 TNNI3K PIBF1 TAF4 SMARCB1 VASH2 MRS2 MGST2 MBD3 ADGRA3 FOXN2 ARID2 ZNF599 ZNF232 FOXQ1 FRMD4A DTX2 AHSP PLIN2 POU3F2 ZBTB21 CSNK1E TXLNA TMEM255B PTPRU RBP2 ANXA9 ZNF461 PLCG1 MATK ZNF358 CLIP1 AGRP ZNF84 PITPNA DDX49 KDM3A ADH1A CD6 CIB2 ELAPOR2 FXYD7 NR4A3 ZNF510 FSTL1 AAAS NTF3 FZD7 CEP120 LGALS4 ABCD3 TXNDC15 RPL3L SCRIB MCCC1 ZNF253 ALOX12 PARP2 YPEL1 HPSE2 SLC30A8 ZNF142 LTA MMP17 STX5 BLOC1S1 MSI2 MESP2 HSPBP1 CTNNA2 HEG1 ERG APOA4 LMNB2 CC2D1A BIN3 CD1E DEPDC7 ROBO2 RAPGEF2 CWC15 TBC1D9B FCGBP KRT24 GPD2 MAP3K15 ESRRB TIE1 BLMH RALY NKX3-2 LRRC56 TVP23B EMILIN3 HOXB4 CRISP3 ZSCAN9 IFT52 ALOX5 ARSJ NOVA1 CDIN1 GRPEL2 ANXA7 IFI35 CNOT3 KAT7 PDHX SEZ6L ZNF547 ANKRD11 ZCCHC14 CXCR3 SLF1 ZC3H11A CREBBP BHLHE40 HLA-F CDYL PPP1R10 IL25 FTSJ1 MINDY2 SI RBM27 SKIC3 ZNF416 IVD NGLY1 HCFC1 SUPV3L1 HEXIM2 KLK10 SDAD1 STAT5A SIN3A THAP12 TP53 ZNF569 CXCL10 INSIG2 SKAP2 AKR1A1 VSIG4 TNFSF11 NPAS3 INPP4A TRAPPC14 PKD1 VRK3 KIF22 BTAF1 GOLIM4 BAG3 ZNF805 HIVEP2 DNAAF2 WNK4 CENPF ERCC3 ABO POU2F1 CDSN XK RSRC1 SLAMF8 PRKD1 GARIN4 TREX2 FASTKD2 RBM12B ADNP2 ARHGEF15 POGZ LONP1 ZMIZ1 CBR4 EPHB4 LTB4R2 PDE7B ADAM28 HOXC8 MEOX2 FOXS1 PTBP1 L3MBTL2 SMPD4 TCF20 BLK ARHGAP30 GABRG2 ZNF195 PIP5K1A LOX HIP1 PUM2 FBXO28 DHPS CHIA APOL5 ANKRD2 TOM1L2 ORMDL3 ZNF552 PAX9 C12orf43 ZNF652 HOXA10 UBXN7 MISP UBASH3A EVI5L SPAG5 CSH2 ZNF711 DTD1 SLC37A2 KLF2 SETDB2 LTAP1 UHRF2 REV1 TNS3 PPAT INHBC RAI2 RBAK GPR153 HMGN4 TGFBR2 BMPER GRM2 PSG2 NRROS SLC15A1 RELN AP1M2 CYP27B1 TMEM50A STRIP1 NEUROD1 OR5L2 CFL1 CRMP1 CELA2B FCMR NOXA1 ZBTB1 ZNF217 CASKIN2 KLHL1 GYPB MED15 SGF29 KIFC2 CHD9 HGS SMARCD1 ACOT2 EXO5 PCYT2 NUAK2 TMEM79 SLC25A22 HLA-C ZNF100 HNRNPC HMGN2 KRT7 ADM2 COX5B GPAT4 TMEM109 TSPAN32 RNF220 TBCD TRO BBS1 PDE1C PPT2 GRM5 ZNF548 GPR37L1 ONECUT1 ABHD10 SLC25A38 PTGER4 ITGB4 DIAPH1 CPT1A TMBIM6 PHF20L1 OR2S2 ELOVL2 SPDEF ETV6 SUN1 ZNF620 ZNF317 INSL3 CDK13 CHL1 BRD4 CLEC16A IGLL1 TDRD3 RAF1 RFPL1 TRAF7 NAMPT SLU7 APOC3 PCED1A BTBD3 PMS2 STX6 MARCKSL1 PLEKHA8 ZNF223 STARD13 S1PR5 ZNF304 KDM1A KLHL28 SNX22 HTRA1 SERPINA7 KHNYN ZNF33B PBX2 CBX8 GH2 OVGP1 GPR4 AUH ZFP1 CHRND ATXN3L BBS2 MCMBP SST SCPEP1 SRSF4 TNFRSF14 NDST4 MED13 ZNF623 LANCL2 ZNF45 NAGA CDH17 BEND7 ATOH1 MAFG DCAF17 ELK4 ESRRA RABGGTB TBC1D4 SHCBP1L TOR3A DEDD2 BLTP1 SHD FMO1 CDC6 SLC9B1 BIN1 CALB2 PDE3B

Column: 41419_2023_5788_MOESM3_ESM.txt--Unnamed_35
Caption: on five independent GBM expression datasets for all the human TFs [33] (Supplementary Table **S2**)  Supplementary Table S2
Genes (1063): MBIP L3MBTL1 PCDH17 CACNG5 CCL13 ZCCHC14 RLN1 SLC25A37 ETV6 FLNB EVI2B ZNF555 NXN MET TBC1D13 EN2 CASP4 ZFP37 NFIC THAP7 HSPBP1 CHST9 ID3 DBF4 ZNF81 KXD1 ESR2 DUSP21 NUP153 USP47 S100A7 NPNT C19orf18 RRP1 MCM2 SFXN1 GPR85 CHST15 MEX3A USP6 SYNE3 CPLX3 PAX3 ADPRM DMXL1 TYW2 BLM AKAP13 ZNF711 GOLM2 SPATS2 MRPS12 HAGH ZNF57 TMEM237 NPPC CNTN5 RAB6B KIR2DL2 FAN1 IRF2BP2 DDX47 THEMIS2 PREP SMAD1 NBR1 C1QL1 NCOA1 ADAM2 ZNF500 FZD4 ERF MYC ARHGAP33 ZNF740 TMEM190 PKN1 NIPAL3 SLC6A5 ZNF569 TRIM23 METTL16 BLK NOL11 C1orf54 WDR18 YTHDF3 GPR21 E2F6 OR1M1 C1orf116 SGTA HOXD3 CCR7 MTA1 ZNF678 LETM1 CD63 ZNF74 PLAT GPATCH8 IL1RAPL1 SPNS3 ANKRD53 PLEKHG1 TMF1 GPR52 SDAD1 DCAF7 PLEKHG6 APPL1 ZNF837 CTNNA3 ZNF34 MAP4K3 FXR2 TRAP1 PPFIA2 S100P RANBP17 HSPB9 SNX13 CLN8 ZNF143 MAP3K7CL RBM5 CLCN6 HOXC12 CEBPB CDC42EP5 MSL1 CEP170 LCAT EPN3 CACNG2 PARD6G ROCK1 SULT2A1 FLRT3 GLTP ATP2A3 GRIN2D HNF4A PHB1 NIBAN3 GRIN2A GLYATL2 CNOT6 PRSS8 SLC6A1 PPEF1 KLHL13 GGPS1 ZNF236 SCN3B PCLAF FAM32A TCF4 NEUROG1 RFC1 HOXA9 INS BYSL ZXDB KY KDM3B TM4SF5 LTBP3 FNDC3B RTP4 ZNF384 SH2D3C TMEM248 PHF21B GJA3 PCGF2 C21orf58 MGAT4B RPL22 ZFHX2 CAV3 AGTR2 SPATA2L CRIPTO RALGAPA1 PRTFDC1 ADAMTS2 ZNF773 OR4D2 EDN1 FBL ARFGEF1 NAA15 ZFP69B INSM1 RAB5B ZNF548 NDRG4 TUBGCP6 TJP3 SOX21 RGS9 C2orf15 COMMD9 CD4 ANOS1 ZNF254 SEMA3F TRIM51 ORC1 IFI44 BTG2 DDX27 HOXC13 TSC22D2 DYNC2H1 GRAMD2B HMG20A ZNF197 YLPM1 GOSR1 ZC3H7B ADRA2B EPS8L3 ZNF45 HES7 PPARD YWHAE CAMSAP2 VIPR1 CHML HSPA1L MYPN METTL9 ZNF354C ABCA3 POU6F1 GCNT1 MCM3 MMP24 DNAAF9 PDZD9 MSH2 KALRN APBB3 SEMA4C PCBP1 LANCL2 ZNF285 EID1 HOXA5 LHB FYN ZNF526 LPAR6 CD300A SCAMP2 DLG5 GABRE LRRC40 SLC39A8 SUPT5H HLA-B ODAM CBLC ABHD3 LMX1B HNRNPAB NR2F6 ELAVL2 YTHDF1 TMEM68 GPS1 KAT6A FBP2 IL23R PHF21A C19orf44 CPEB1 AP3B2 CHRNA2 RAB25 PDIK1L DSC2 ARPC2 PTN CORIN CEBPE NR1D2 MYO9A KCNH4 UBE2O SAMD10 ZNF440 KIF1A ZNF263 LGALS9 THOP1 CS TEAD3 LIN9 POR ZFP36L2 CLOCK OTUD7B CASP5 RREB1 CDC5L CTSS ERH JAK1 STIL COL6A3 CDC50B VAX2 RIC8B PHLPP1 ADNP NHLH2 ZNF681 TTC27 AKT3 MAGEA12 KRT23 HAL NPAS1 H1-7 KIAA1586 CASP10 MTA2 IRF4 CACFD1 IFI30 SUPT6H TNPO3 RAB3IL1 SLC17A1 RAG2 INTS11 NEMF METAP1D CDSN RCHY1 PCSK2 GSK3A ZNF92 TRIM33 RAD21 TLE5 UPF1 TRIM65 FANCC ADAM12 FOXK2 EBF4 PLCXD2 MSN PIANP LDLRAP1 ZNF253 MANBA DLGAP2 LPAR3 CALCB MAGEA10 PAX7 GREM2 SPPL2B SETD2 DYNC1LI1 RNF138 OBI1 NKX3-2 USP22 ANGPT2 NOXO1 LRRC42 FABP2 CRYBA4 RLIM CASP8 YY1 CD244 USP7 MYO10 UBE2G2 TSPOAP1 LCOR SLC17A4 THOC1 TRAPPC12 PIGL PNPLA6 ENAH IRAK1BP1 KCNG4 SPSB1 OSBPL5 MLLT11 CDK20 CXCL8 CLIC1 HOXC4 SOX11 GNA14 IL32 SLC35A5 UNC119B SRY ALOX12B ZNF672 SERPINA4 TRAFD1 TSEN34 CA3 NUP93 TMPRSS7 TUBB3 ZBTB35 HMGB1 ZNF177 PRSS23 SIRPA PAXBP1 MRPS11 FCAR DOCK3 SCN8A CCR6 FEV SMARCA5 PPFIBP1 JAG2 TBCE PLCD1 ZNF804A MARK4 KRAS C11orf52 PTX3 TLR7 ACOT6 OR10J1 FGF8 SGCG IRX5 ZNF37A NAT8 TRAM1 IVNS1ABP DNAJC4 HEATR1 ZNF677 DUSP26 CCDC191 GJA5 CSNK1G3 ELF4 HAUS5 FHL1 FZD7 GATA1 IQCF3 TCIM DGKQ AKAP4 CLDN18 ACACB ZNF547 FGA CYRIB BARD1 CREB5 STK3 GPR25 ZNF423 MC2R USP33 TMEM145 ARHGEF10 ZNF142 SLC25A38 BCAN CD6 IGF2BP3 HAUS3 HNRNPUL2 TSGA13 ENPP7 LMBR1L TASP1 KRT6C JMY DMWD SPTSSB CABP2 IBA57 RNF123 APOA1 MTURN GRIP1 SH3BP5 ZNF652 ST6GALNAC5 PIP4K2A LARGE2 TRAPPC10 CAPRIN2 PRKAR1A FIG4 ZNF420 ZNF595 CD2AP FCRLB SUZ12 MFSD8 SNAP29 SSX2IP CIROZ HEMK2 PBX1 ARHGEF10L RBIS TAF11 PMS2 LAMB1 PHKG1 ATXN7L2 TMPRSS6 CSNK1A1 ZNF121 CKAP5 ALS2CL SLC35F2 MRPS26 UGT2B4 NT5M SRBD1 BATF3 ZNF419 GABRD NOP56 MAP4K1 UNC13C SSH1 EZH1 KANSL1 LRPPRC TSPAN15 ATF7IP APOA5 SAPCD2 FBXL17 RDH10 KIFBP PTCD1 MKNK2 CYLD PRDM4 VN1R1 PPM1B INAVA RFX3 HMX1 MSC RHOH DGKZ CD1A FAS STAG3 GABPB2 TTLL3 CHIC1 ST8SIA2 SHOC1 SHPRH TNFRSF9 SURF1 PATZ1 GTF2A1 NUP107 SMNDC1 CRTC3 ARAP3 HTR1D ZNF761 TMEM33 NOVA2 MPPED2 RAD9B ZKSCAN7 TRIB2 SPAG9 MVB12A EIF2AK2 C17orf67 MASP1 NEUROD6 KRTAP4-1 CDKN1A STRADA TSC2 BOP1 CREG2 PTPRS PPRC1 SCNN1D AKAP3 MMP14 MBD3 SSRP1 KIF2C UPK1A TULP1 CLEC7A PLAAT3 GFI1 KCNQ3 UTP3 BPTF EDIL3 HDLBP CYP11B2 ZNF765 CYP11B1 CACNA1H SLC2A2 CHST10 GPR135 SANBR ABLIM1 ZNF223 DAB2 CCNF LIPT1 AKAP8 CNOT3 ATP4A WASF2 KDM2B GATD1 DNA2 RBM12B TIGD5 RAB11FIP5 DNAI1 ARHGAP28 TVP23B ATR CACNA1I CARD8 TM9SF1 P2RX2 DCANP1 HSH2D BMX LGALS2 SLC31A2 SFSWAP NAGA IGFBP2 GSC HNRNPDL TMPRSS4 PLCG1 DEFB1 MORN1 RBBP9 CNOT1 PAK5 WRN SLC52A2 KRT25 CTCF BMP10 DNTT ROMO1 TASOR LRP12 YIPF2 POF1B ZNF667 DDC DELE1 SENP7 TRIM21 TNFSF4 PRR30 CDH15 SEMA3D ABCA7 C1orf198 PPP1CC DBI RAB20 RUFY3 MYT1 TACC3 KRT6A PGR ADCY4 TRIM27 IFNA2 ZNRF4 SHOX2 PLD2 TPO PPIP5K2 LRRC20 LAMTOR2 SERPINB3 SOX4 RPAIN TMEM255B ZNF567 FOXS1 IFITM2 ZNF669 DOLPP1 MAPK1IP1L CYFIP2 KMT2A ZNF417 SARM1 RPS6KA3 UTP20 NDUFA3 ARL8B RBM48 RAD51AP1 TNFRSF1B ELAVL3 F2R KIF18A CHMP2A CKAP2L KIF21A TPD52L1 SOX9 MCL1 ARPC1B HDAC11 ZNF235 MYL5 MS4A1 ZZZ3 SIKE1 CAVIN3 DTX2 SLC52A3 TTYH3 MED1 KANK3 RLIG1 PTK2 PAICS ANXA2R ZNF397 ZNF619 RAD23B RNFT2 CASC3 PPP1R3B ZNF549 ZNF154 PCDHGA3 OR10H1 SEC24B BBS9 CDCA7L ZNF112 ZNF304 DENND2B LRRC41 DAZAP1 IQSEC2 TARDBP NR2C2 TEX13B KCNC3 GARIN3 GLP1R TIA1 IQCN ITGB1 CPA2 SULF2 TEX10 ELF2 KRTAP1-1 TRIM9 SOCS7 SHC4 DRD5 APOOL SIX2 CCSER2 USP42 AP2A1 HSF2 NFIA ASCL2 TM6SF2 ABCG5 NMRK2 ASIC1 ETNK2 MBOAT7 ACAN RABL6 PDE8A CLDN7 SPIRE2 ANKMY1 ZNF43 TNFRSF10C HOXD8 MBTD1 APOC2 NECTIN1 GPRASP1 EPOR NOTCH1 PRSS38 PRDM8 SMARCE1 KLHL23 CCNB1 GPD1L CRYBB3 ZNF133 ZNF562 WNK1 ZNF443 NLGN1 ATXN3L SRPRA OIP5 GPR78 KMT2C C20orf144 CSN1S1 ZNF776 SRSF4 CCND2 ABCA2 OAS1 SLC25A21 MSRA ERCC2 DPH5 PMS1 XPA OR10G3 SETD7 AP1M2 FGB ARSJ GDI2 SERPINH1 CRYAA TECTA EPB41L2 LSM7 MACF1 WWTR1 MRPL41 CHD7 BACE2 GALR3 RAB3C ALG8 ZNF529 C3AR1 HYI CYCS SUGT1 TNN RGS5 RAD51D RBMS1 KDM5B PHIP HDAC2 CRK FBLN7 SLC16A2 NPC2 RBP3 CALHM2 DEPP1 SENP6 CHD9 RENBP PTPRA LRIG1 DNM2 CAMK2N2 ZNF571 CCAR2 ONECUT1 MAP3K5 TNNI2 RAB3A RALGPS2 TSPYL4 BRD7 TADA1 CRYL1 HNRNPH1 RGS16 STOX1 SLC22A12 HAMP FOXC2 SH3YL1 ZBTB25 CEBPD ATP6V0A1 ADCY9 ZFYVE26 NET1 CHP2 DMRT2 TTYH1 PRR4 ARHGAP9 NDUFA8 GBP2 ZZEF1 GAD2 GPR156 PLEKHB2 ACSL6 EMG1 NSUN7 MPDZ METTL22 GIPR CDCA8 ACAD8 MAU2 TRIM10 MIA3 C5AR1 CALML3 DUSP11 SPAST A4GALT SPATA32 SPMIP9 LILRB1 RC3H1 IL13RA1 P2RX7 XAB2 MOS FIP1L1 TNF ZC3H18 HCFC1 UCN2 CHD6 GATA2 PKP4 KIAA0825 CNNM4 ABCF3 PUF60 MAPK7 ZNF266 HBE1 PCNX2 CLIP1 APLP2 ANKHD1 SEC16A MOB3C MED26 GPR119 FDFT1 SH2D2A LIN28A ZKSCAN5 PTPRZ1 TTC23 PLK2 CENPF TTC28 ZNF587 TMEM260 ZDHHC17 CBX1 E4F1 DEPDC5 ELF3 NDUFB7 DDX42 TAPBP CLEC1A ARID4B AVPR2 TSPAN32 BAIAP2L1 PLK5 MRGPRE GFRA4 ECT2 MTHFD2 PALS1 OR4C16 FOXE3 BBOF1 ITM2A RBM39 ARAP2 TMEFF1 CREB3 SNRPB ZNF618 BCLAF3 USP3 RNMT PLCH2 DRD4 IL22RA1 ITGA3 MTDH ZNF227 CCNK TMEM186 MLPH DPPA4 SNW1 E2F3 PLA2G4B AMDHD2 REG1A MOB1A PPP1R18 ROBO2 MYH13 MDK KRTAP4-4 ZSCAN9 BSND CCNT2 FRY FAM89B BMPR2 TIMM44 GNG4 PCF11 ADTRP GARIN1A AGPAT5 ZNF462 SACK1E HIVEP2 NCOR2 PEAK1 RIMS2 VWA3A

Column: 41419_2023_5788_MOESM3_ESM.txt--Unnamed_36
Caption: on five independent GBM expression datasets for all the human TFs [33] (Supplementary Table **S2**)  Supplementary Table S2
Genes (1058): HECTD3 USP40 SPTAN1 CHUK ZNF548 B3GNT8 EVX1 CIB3 CCNF CELA2B KRTAP5-9 RAB40B TEK IFITM5 YBX3 SUV39H2 NCAPH KRIT1 CBLL1 ZNF7 MTM1 TAP1 DAXX SAXO6 LRRC75B HCLS1 ZNF599 SLC30A9 GRAP2 TDRKH INHBB RS1 PSMC5 CFI KRT16 SDR42E1 ZNF585A TNIP3 IRX4 BBOF1 KCNJ12 LATS1 TBCB TMEM204 PITX1 DNMT3B MS4A1 TBL3 MIER2 CAMSAP2 NSD3 PAGE4 EVI2B HSD17B2 ERCC2 B4GALNT3 FOXL1 STAT5B UBR3 PURG KLHL27 NANS CEP68 ZNF419 PHYHIPL DNMT3A DYNC2H1 SPAST CSDE1 GML APOL6 GSX2 SHD B3GALNT2 HNF4A CXXC5 ZFP37 CSPP1 TFAP2C TBC1D5 HIRA ZMPSTE24 MCUB CTSG GALR3 GSK3A QRICH1 HCFC1 KLC3 AIDA SHPRH VASN PARP10 SYN2 SPX CNOT1 KRTAP1-5 DMRT1 HIF1A MLPH FNBP4 GPR107 PPP1R10 ACTN1 NFIX TUBB KAZALD1 ZNF566 RAD54B NET1 S1PR2 PHGDH SUGP2 KCNK9 EBF1 VRTN EGR3 SPG21 MARCKSL1 SLC1A1 OR8K3 FBL TIA1 JAG1 MAP4K5 ATP8B2 DNAI4 ZNF558 KBTBD2 SNU13 EIF4A1 ARHGAP5 CDCA8 DYNC2I1 MAD2L2 CPE RPS6KA6 S100A16 NEK6 SLC10A4 ANKRD13D HMGN2 SNRK CNR1 SCGB1D1 NUCKS1 FBXL8 UPF1 RFC3 KRT14 GLYR1 THBS2 SOS2 SET CYP2C18 RCOR1 MROH2A ZFP2 ZNF202 ARFGEF2 GABRB2 HOXC9 RBMS3 ZNF439 GPRC6A RIPPLY3 SNRPF CDH5 COP1 NAP1L4 CENPE SLC19A2 NCR2 ADAMTS15 ADRB3 SLC31A2 LANCL1 FGFBP3 CCBE1 NIN NEU3 GRB7 L3MBTL3 FGA RNFT2 CNTROB RAB25 ZKSCAN3 SLC1A2 CABIN1 AMIGO2 LMAN2L DGKQ DCST1 PRCC ARFGEF1 ANKS1A MLIP PHF20L1 TKTL2 TRPV5 FAXDC2 GSKIP ZNF629 PGGHG VCPIP1 TRABD GPSM2 EPB42 CST2 TMEM97 TXNDC9 PRPF8 RBM4 IL17RA BRD3 MDK ARHGEF7 SLC26A2 TAPBP LHB GJC1 HTATIP2 EXO5 CRB1 MPP1 PRRC2B EDDM3A USP3 INF2 MEST ACBD4 CBX2 PCCB DCUN1D4 GARRE1 C2orf42 CSPG5 JMJD1C PPBP TLE1 ERO1A MASTL REN ZNF552 COIL MGA CPM ZNF136 DUOXA1 MYEOV SLC36A3 G6PD SPINK5 ACSL3 CNOT10 EFCC1 ABCB11 KCNJ1 TAF11 KLF15 TCF19 C8B ZDHHC7 HNRNPUL2 SHCBP1L ASXL1 NTN3 KIF23 ART4 KIF26A APH1B GSTA4 DDX21 GABARAP CTSB AATF CCDC93 GDAP1L1 SLC35A3 GABRA6 KLK14 FBXO17 GPR87 LUC7L3 FTCD SLCO1C1 WNT11 TSSK6 HOXA10 CNGB3 AVPR1A SPECC1L ZNF235 ATP2C1 MAP7 ZNRF4 TMEM161B PTPN12 DYNC1H1 ZNF611 PRRC2C KCNMB3 PSG4 IER5 SPRY1 ZNF253 TSACC ITPKB LSM10 KCNJ16 SH2D6 ARAP3 TFAP4 ST7L KRT6C CCDC9 MRPS35 CEP89 INTS3 CNKSR2 TYK2 CELA3A CPLX2 ELFN2 LRATD2 KDM6B KLC4 GAS1 ZNF74 NKX3-2 SNW1 MACROD1 PRKACG PABIR2 PHTF1 AHDC1 PLCB3 STX2 PABIR3 DDX42 ANK2 C3orf22 CCT7 PPIG SUPT16H ZNF225 P4HA2 ZNF480 ALPI SH3PXD2A SIX5 CD79A ACTR2 DNAH2 SLC4A4 NDC80 BRSK1 MAMLD1 CRYBB3 OAS3 PARD6A C20orf141 MEX3C BAHCC1 PDE4A ZNF416 POLD1 BAZ2A RIN2 FLT1 FUCA2 PPP1R12A AFF4 ZNF211 CCND1 TRIM15 SPMIP5 ARHGEF12 CENPA ZBTB35 ACAP1 CASZ1 OLIG2 FGFBP2 PRM1 FOXA3 MVK FLT4 PNMA3 UBC FKBP10 S100A4 IL18BP PRRT2 GP2 OCIAD1 PGC C1QTNF9 PRKCB CEBPA CHI3L1 RNPC3 GRSF1 C10orf88 ROBO2 RELCH SUCLG2 ZNF671 MYCN NEIL1 KMT2A BNC2 C19orf44 FMR1 MUC3B VCPKMT VPS8 ZKSCAN7 CLIC3 TAF1D AKAP8L ZNF583 ZNF134 EYA1 COX4I1 C6orf47 CLSTN2 RBM17 CAPN13 PLCB4 IL15RA CHRM4 GCC1 AMD1 THEMIS2 ERF ZNF117 INSM2 USP34 AACS SS18L1 ASXL2 C1orf56 MEF2D TBC1D23 FANCI DCTPP1 TNS4 NTN5 TGFBI ZNF688 CBL WDR3 PDPN ZNF430 CDC42EP3 RPL8 CDC20 SLC27A3 OLFML1 TMEM168 FCSK MNX1 ZBTB20 ZNF354A NPC1L1 FLOT1 RBM4B EZH1 ICAM4 HSPA5 PLOD2 ILKAP ORM1 BRD8 SORBS3 ZNF420 IL18 SMAD4 ZNF221 C11orf16 ACVRL1 ITPKA PTPRZ1 FN3KRP XPA ZNF776 ZNF274 ZKSCAN1 SMNDC1 JUND ZNF223 PCGF2 MYCBP2 IFNB1 LIN28A MCTP2 HNRNPA3 ZFAT TAPBPL GOLGA1 CYP46A1 TSPAN2 CD86 SUN2 TSNARE1 ZNF711 KIF1C LNPEP ESR1 SLC25A36 BTBD2 POLR2F TSLIG1 CACNA2D1 SOX9 RRAGD DUSP9 PTPN1 GRAP RPS20 ANKRD36B CDCA7 RNF214 ACTN3 AGRN CLPS FOXS1 SDR16C5 VPS16 RERG WASHC4 SOAT1 BLK TRAF3IP3 PROZ CEBPZ ZNF689 ECI1 CRYGB ZPR1 SH2D1A PRR14 KRT81 ZNF394 IL17D METAP1 PTPN21 GHRL PRLR PLSCR2 AKAP8 IRX5 NRM SLC39A6 DDX3Y BNIPL LRFN3 GATAD2A NBR1 REG1B POU4F2 HOXA7 KISS1R CACNG1 ZNF273 AKR1D1 FADS1 TBXA2R ASTN1 GSTA3 APBA1 SPTBN1 MPST SEC24A CHST14 DDN BCLAF1 ERLEC1 FZD7 ASCL1 RIPOR1 GALR1 GALR2 ZNF48 MTCL2 PCDHGA8 MED13L SERPINA10 PMS2 HRK NOL11 PIP5K1A TARDBP CASK HTATSF1 MYSM1 IPO4 INHBC SAYSD1 OR52A1 ARHGAP33 SETBP1 SSH1 GTPBP4 CDC14B XCR1 SOCS5 FUT6 C6orf62 ECH1 INS HOXA6 ACTR1B DIPK1C FAM117B RFXANK ATP5MG EPHB4 CHD4 THAP8 PDE11A TBXAS1 TRIM10 ILF3 ERI3 GOLGA4 KLHL23 ZNF573 SLIT3 NCAPD3 FGF19 KLF4 THBS1 TLCD4 PAQR4 CBX7 GUCY1A2 PIKFYVE FBXL17 NCOA7 BDKRB1 SAE1 CREB3 PER3 PACSIN3 RUNDC3A SYT6 DLG2 BTRC GALNTL5 PTPN2 FGB PYGO2 PUS3 PLCG1 RGS9 CCDC69 WBP4 CTCF ASIC1 F2R SH3GL3 SMPDL3A PVRIG ATP6V1C1 PNPLA6 C1orf198 TRDMT1 CIDEC TSPAN9 RPRD1A RANGAP1 ZNF620 ARHGEF1 REG3A SNRPA ZNF675 RMND5A MTCL3 UFL1 CALHM5 MFF SH3RF2 PARD3B ADSS1 CTAG2 NAALADL1 MCUR1 HMGCLL1 UBE2D2 BMPR1B TBC1D2B ZNF559 UGT2B11 STOML2 SALL3 MIB2 PIPOX GMCL1 EXTL2 ZHX3 SH3YL1 AMHR2 LGTN USP5 RNF44 ADAM7 ESX1 DZANK1 HOXB1 MAPDA TESPA1 MASP2 ZNF45 KRTAP4-11 HCFC1R1 ANKRD26 POU2F1 KDR C12orf43 SYNE3 DUSP15 DHX15 FOSL2 ASPRV1 GPATCH11 SMG9 LILRB4 ZC3H8 SLCO1B3 DNAAF19 TASOR SLITRK4 ADNP CHM TMED9 AKAP5 HOXC8 ZNF564 ZNF431 KCND2 LGALS9 RUNX3 XRCC1 SAMD9 TULP2 CES1 TPRA1 EP400 FAM216B PSPC1 DOK3 SIKE1 PCIF1 PLEKHO1 ZNF638 C3orf70 KRT74 SLC12A9 RPS6KA1 SPATA6 OR1A1 PIP4P2 ZBTB16 ZNF250 NCOA6 GH1 MAP3K20 DMWD MAS1 ZFP14 UBR4 SOX11 LAMB1 CEP152 NEB PEX19 CSTA NETO1 DCTD TUT4 FUT9 GRIN3B ZNF587 U2SURP CARMIL1 MICALL1 PRICKLE3 PDIA5 RLN1 RETSAT ABR BHLHE40 PTTG1 NHLH1 KLC2 ZNF302 ZNF26 TNF SARM1 LCP1 TEX13A ZNF518A USP25 ZNF17 INO80E CLDN4 HES6 SLC22A13 UBE2D4 UBR5 PLEKHM2 RPAP1 ATP13A3 GSPT2 BRAT1 ARHGAP4 FBXO5 IFT81 IL2RG NT5E SAP30BP TLE6 FOXQ1 SORCS3 QKI KRABD4 NARF PRKD1 MRGPRX3 HCAR2 PON2 ZNF551 CACNA1S ZNF790 LCN1 SELENOV TIGD1 HAPLN4 C6orf136 ADAM11 KCNH5 RSL1D1 RHBDF2 KCTD18 CTTN KCNQ4 KHDC4 DENND1A POLG2 STC1 ZSCAN26 PTPRH PRNP ATF6B F9 HAP1 SPINK2 DNAJC21 CEP57L1 CD28 CXXC1 BTC SETD2 FAM133B ZNF529 ZNF43 NOTCH1 ADTRP UAP1 ZBTB22 LMAN1 PFN1 GYS2 MOB3A ACKR3 CNGA2 HAS2 SENP6 MYF6 GPR52 NPBWR2 RAB3GAP2 MAP7D3 CHMP2A MYBPC2 TMED3 CASD1 TRAPPC14 GRIN3A HRH3 LRSAM1 CCPG1 DEPDC5 FGFR4 UBL5 JAM3 CIC MUC5B CRY1 USP6 TRIP10 POMT2 DOK1 MPC2 ZNF606 PIK3CA RALGAPA2 ZNF721 ZNF557 SYT4 RAMP2 AFF3 EPHA1 KRABD3 PYGO1 PPP2R1A PLSCR1 ZNF283 BRD1 KRT86 NCKAP1L FKBP5 FAM193A TTC28 SLC51A CR2 ARPC1B NANOG SOX4 OPRM1 SEMA6C WDR36 ZBTB40 ZNF140 CASKIN1 FBXO4 MED16 KDM5B SLC6A7 PWP2 ALOXE3 KAT6B ETV4 INPPL1 IFT38 TRPA1 MAN2C1 CCNY YES1 FGF21 PDCD5 CDK3 COQ10A GNG7 TAC3 ICAM1 VIL1 MKNK1 AP5Z1 POLK P2RY2 FOXC2 UMODL1 C4BPB ARHGAP35 SCUBE1 SF3B2 TCF7L1 SLC27A1 IL1RAPL1 NFAT5 HENMT1 CTNND1 PLXNB3 CELF4 PTTG1IP RNF10 DMTF1 SOX2 DPYD SLC22A8 MAGEC3 BRAF GALNS ZWINT MTHFD2L PXMP2 PPP1R16B HMGB1 NTSR1 SON DTL GFI1 CAD EIF5B STAG1 LUC7L2 CDK5RAP3 PLEKHG6 ZNF799 PARP2 ITGA10 GATA5 VPS13A USP42 SH2D3A ZNF280D ZNF766 DHPS NIPBL NANOS3 PYY PKN1 ARL4D SLC25A24 AIP ARHGAP6 CAMK2N2 HTR3A ZNF57 PDE9A DHRS12 THNSL2 HNRNPA2B1 NFYB GFRA4 IL2RA PSMC2 ACLY KIF3B NDC1 YTHDC1 SEMA4C CPNE4 MAP4K3 DPYSL5 LRIG1 FBXO46 SCNN1A ZNF462 PRPF31 MTHFD2 TMUB1 KLK12 MORC2 GLP1R ARRB1 RPL15 PSG3 FERMT2 KLK13 PRR3 DRP2 ABCD3 ZNF786
